Paper: PMC10601784
Gene lists read by software from the paper's tables and supplementary files (Rummagene). Names were converted to human gene symbols, whatever the organism studied; row order is not kept.

Column: cro-2023-0016-0001-533571.nxml--Unnamed_4
Caption: the bone marrow represents abnormal cells. The expression of relevant antigens is shown in **Table 2**  Flow immunophenotyping resultsCDCD34HLA-DRCD9CD123CD66cCD56CD117CD38CLL1
Genes (9): ANPEP, CD14, CD33, CD36, FCGR1A, FUT4, ITGB3, MPO, TFRC

Column: cro-2023-0016-0001-533571.nxml--Unnamed_6
Caption: the bone marrow represents abnormal cells. The expression of relevant antigens is shown in **Table 2**  Flow immunophenotyping resultsCDCD34HLA-DRCD9CD123CD66cCD56CD117CD38CLL1
Genes (7): CD34, CD38, CD9, CEACAM6, IL3RA, KIT, NCAM1
